Source: Rummagene, which extracts columns of genes from supplementary tables. Genes are given as human symbols even where the study used another organism, and not in the table's order.

Genes (15): AKT1, BRAF, CTNNB1, EGFR, FBXW7, HIF1A, IDH2, KIT, KRAS, PDGFRA, PHLPP2, PIK3CA, PIK3R1, RET, TNK2
Column: v1.xml-Table_3-Unnamed_0

Paper: PMC3885980
